Paper: PMC4515628
Source: Rummagene, which extracts columns of genes from supplementary tables. Genes are given as human symbols even where the study used another organism, and not in the table's order.

Column: marinedrugs-13-04470.pdf-1-Unnamed_5
Genes (9): CCNE2, CDC20, CDC25A, CDC45, CDC7, CDKN1C, E2F1, PCNA, TP53INP1
